Paper: PMC2640357 (part 5 of 10)
Gene lists read by software from the paper's tables and supplementary files (Rummagene). Names were converted to human gene symbols, whatever the organism studied; row order is not kept.

Column: 1471-2105-10-42-S2.xls-Sheet1-Meta_list
Genes (1930): TMEM167B ALDH9A1 DCTN2 GTF2H5 DERL2 CMC2 STRIP1 DDX10 CTCF RNF135 PRORP FAM193A MRPL16 CCNG1 HMGN1 NSMCE2 MNT SMARCD2 ALS2 NDUFA9 TRIM26 ZNF274 THOC2 RPL27A PSMA6 COX11 GGNBP2 MRPL20 CRNKL1 DCTN6 RNF11 RLF BCAS2 TUBB4B TRIM41 CLPTM1L DHRS1 RTN4 NCOA4 SLC12A7 ATP5ME DHX33 HMG20A CREG1 FAM53C BAG6 REPS1 BABAM2 NARF SELENOT PI4KB KIAA2013 ZNF562 EIF4H RPL4 BOD1 RNPEP CEBPZ RAD17 DPP8 SLC20A1 DBI COX10 UTP14C DHX16 RIC8A PDCD7 FBXO34 SNRPB2 SNRPD3 RPL29 CALM2 HSD17B7 DDX47 SCAP AATF SNRNP200 PANK2 UQCR10 PPP2CA UPRT COG2 GLOD4 SRSF3 GTF2E1 TMEM87A RB1CC1 AAMP CIRBP SP2 PPP2R1A ATP5F1A DDB1 SAT2 INTS13 HNRNPA1 PSMD2 COMMD1 CDC23 RPS15A HLA-E MYL6 CUL2 CEP170B VCF1 PTTG1IP HLA-A ATG101 CDKN2AIP ERBIN SYF2 TEX2 ISCU RAB13 MLH1 SLBP CNIH4 BANF1 NUFIP2 USP33 COX6B1 PI4KA FASTKD1 MRPL1 MZT2B SSB PEF1 SETD7 ZC3H14 TNS3 BLOC1S2 ALG2 VOPP1 TFIP11 EEF1G RPL24 TGDS PSMB6 HELZ ARMC1 SCAF8 EIF2B1 TAF9 FAM3C POLR2K ATP5MG NDUFS3 RAC1 AMPD2 MMADHC CRADD UHRF2 DPM1 TASOR ARIH1 DAZAP1 OPA1 RPLP2 NDUFA10 TMBIM6 ALG5 CIAPIN1 PSMD6 NDUFB5 CHMP2B ZCCHC17 UBXN2A AUP1 NSA2 BET1 PDHX SRP68 PRPSAP1 UBTD2 PKIG ABHD16A RPS19BP1 TUBA1C THOC7 ANAPC15 EMC3 CLTA TIMM9 EIF4EBP2 UBE2E1 TSNAX COX18 LARP7 CLNS1A HNRNPF DENND4C DCTN3 ACTR10 MRPL45 YME1L1 RPS12 NDFIP1 HMGN4 TMEM183A DYM ZW10 SUPT20H TSLIG3A GABARAP SMAP1 DUSP22 RPAIN PPP2R2A ALG6 B2M FBXL3 FUNDC2 ACAD9 SF3A3 GTPBP6 HECA POLR3B HEXA PRPF8 DEDD2 HNRNPDL RAP1B TOMM70 RPS25 SEC22A USP7 NUDT9 NOP14 GTPBP10 PARK7 TXNDC9 RPS27 AP2S1 CTDSP2 YAE1 SMIM12 SIRT1 MYG1 HPRT1 NCK2 COA6 DDX1 SELENOW HARS2 TRAPPC4 SLC35A5 THAP11 ABCB7 PPP1R8 LEPROTL1 CLPP ATAD1 FAM156A SURF1 RANBP6 HDAC3 EMC7 COPS4 ACVR1 NOA1 ADIPOR2 MRPL54 RBM15B DENND6A ANAPC13 USP14 DDX27 DNAJA3 UBQLN2 HNRNPH2 POLR2B GCSH STX8 ATP13A1 ZNFX1 RAB7A ATP6V0E1 POP4 BLCAP ADSS2 RABGEF1 ERLEC1 MAGED1 ADRM1 BRK1 RPL5 ZDHHC16 TXNL1 ARMCX6 VMA22 LAMTOR3 SF3B5 SNRPB CRLF3 FICD PPP1R7 PPP1R2 MRPL24 PANK4 DHX32 IFT88 RUSC1 PGM1 EPC2 PIP4K2C ANAPC16 MUS81 COG4 FIG4 GLRX2 SUMO2 UQCRFS1 TUBA1B ATP5MJ HBP1 PDCD6 TCF20 METTL5 CDK5RAP3 FNBP4 COMMD3 CSDE1 ACADVL CWC27 TSPYL4 GTF2IRD1 SCAMP3 SF3B6 HDAC1 INO80E C19orf53 SEC31A HNRNPLL STX10 TBC1D15 SLC35B2 TMEM126B HDHD5 PIK3C3 IER3IP1 PRPF38A BLOC1S1 SLC25A5 WDR45B PPCS HINT2 SCP2 HNRNPK INTS8 NUP153 SIRT7 TTI2 ZDHHC7 LEPROT TDP2 ARAF RPL34 RWDD1 ABHD17A RPP38 SRSF5 IFNGR2 PACSIN2 TFB2M EIF3M MXI1 RPL35A ELOVL1 PSMB7 PUM2 TTC31 SELENOK ARV1 PABPC4 MRPL22 TAB2 PCID2 CHD8 WDR83OS NCKIPSD RIOK1 RAB2B LRRFIP1 AIMP1 JAGN1 CCT7 CEP95 NSRP1 SND1 OXSM MRPL36 MAP3K11 AHCYL1 HAUS2 STRAP RAB11FIP5 UQCRB NDUFB3 PDHA1 SLC25A20 TPRKB MORC3 ANXA7 MEN1 CLPX FKBP3 IDH3B TM2D2 VPS29 TMEM248 LAMTOR5 ZDHHC6 ICMT SDF4 ACP2 NHP2 SEPTIN7 SNW1 ATXN2 RPL19 ERAL1 CHMP5 XRCC5 UBA1 MRPL32 THAP12 NDUFB4 GCC2 UPF3B CCDC90B DNAJA1 SHLD2 KARS1 LRPPRC SPCS1 RBM39 IMP3 RPIA NSUN5 ZNF451 RNF10 PLOD3 GOT2 NFE2L1 COMMD7 SLC25A46 EIF3F SHOC2 ATP5PB MTDH GTF2A2 RPLP1 CCNC PPME1 ATMIN STX12 CDC16 KDSR MRPL34 ATP5F1B TYK2 TACO1 LCLAT1 EPS15 CHORDC1 ZNF622 PSMC6 PCNP ADAR COPS6 MAML1 YARS1 UBE2V2 UGP2 INPP5E SDF2 TMEM167A GLB1 RPS6 COPB2 CFAP298 IRF2BPL VGLL4 RPS10 GNPAT RANBP2 SNRNP35 MRPS33 PTPN1 AQR FAN1 CCAR1 MTMR14 RAB8A GTF2B KAT8 AGK EIF3E CMTM6 UBE2K TIMM10 FHIP2A CLASP1 FBXO42 BTAF1 CUTC COG1 C11orf58 RNF13 PRDX6 CDK2AP1 MTIF3 COX7B LAMTOR1 ZRANB2 GNL3 RSRP1 WSB1 NEDD8 ARCN1 RAP1A TCERG1 MED15 CAPNS1 WDR3 ALG8 TDRD7 OS9 RTF2 WDR70 SERP1 COX14 KAT7 RPS26 DERA FAM234A NISCH RNF40 ZRSR2 KLHL8 PRDX1 ERGIC3 GCN1 KATNIP NAE1 SMARCC2 RAB10 VPS36 TWF2 COPS3 SDHD LONP1 PEX2 GNG5 TFB1M NIPSNAP2 UNC50 CHD1 SLC25A6 PRPF38B RPP21 PDZD11 CTDSP1 POLD2 TTC1 NACA TRIT1 CETN3 AFTPH RPS4X COPS2 ATP5PD ITGB3BP TPT1 RBMX2 GTF2H1 R3HDM2 RSU1 HSBP1 RCCD1 CASP9 RPL11 SEC24C DNAJB6 PPIL3 CAPZA1 U2AF1 CRLS1 USP15 EIF4A3 DEK MTMR4 SELENOF HNRNPH3 COQ5 NOL8 UBE2F ATP2A2 CYFIP1 FASTKD3 SRPK1 APEX1 TMEM184B LRRC40 ILKAP EIF3K MTO1 CTDNEP1 DECR1 TSFM RNF149 ATP6V1H SF3B3 HADHB OSER1 UIMC1 NAA10 CHCHD3 AP1G1 TOMM7 ST13 TARS1 SCAND1 ATP5PO PMPCA TSTD2 URM1 OXSR1 COMMD8 RPL32 PTRH2 UXT H2AZ2 EIF4ENIF1 HSD17B12 USPL1 ATP5MK AAR2 TXNDC5 ZNF212 DENR CYREN RBM6 PHAF1 IFT20 TATDN1 VPS54 PRR13 NT5C3B COX7C GLO1 TRMT10C EAPP RHOT1 TRIP4 PAXIP1 RPL39 ABRAXAS2 RBX1 EMC2 PPIG KRCC1 EBNA1BP2 DYNLRB1 AIMP2 IGBP1 LRRC8D UBE2I UTP11 EXOSC8 AREL1 ARHGEF18 USP8 CDIPT RWDD4 TXNDC12 PGLS TBC1D9B VPS52 TMEM42 SUPT5H WASHC5 EDF1 DDX56 RP9 RPS29 XRCC6 SRSF2 MAEA GINM1 ERH CBX3 CCNI LRRC47 HINT1 ECD SUMO4 SHISA5 CYB561A3 RRAGC MTX1 PTDSS1 PJA2 BMS1 NSUN2 TBC1D10B GNB1 SDR39U1 PINK1 RPL37A ZBTB5 C12orf43 PPIP5K2 NUB1 SMIM7 ZNF189 UBA52 NDUFA2 ZNF664 TSPYL1 INIP SMAD4 PDHB HEXB CUTA PFDN1 CCT8 OSTC SLIRP DAD1 SLC9A6 COPS7A IMPA1 CDC26 IBTK SUCLG1 EXOSC10 HGS GARRE1 UBC MAPK6 TMEM147 HDLBP LSM6 BFAR CYBC1 EXOC1 UBB SYVN1 JOSD1 PWP1 MAP2K1 TEX10 PSMA4 NUP37 CNEP1R1 GPBP1 BORCS7 GOLGA4 EIF2S1 GOSR1 TM9SF1 NAT9 APMAP COPS5 MARK3 SNRPD2 FBL NDUFS5 VPS4B RPL12 DOLPP1 RAB1B DRG1 DNAJC19 BTBD1 JKAMP KCTD10 COX5B MAF1 UBE2Q2 MRPL53 SLC4A1AP PPP6R3 RPL7 ISCA2 MICU2 CCNQ UBP1 CGGBP1 CNBP MRPS27 DUSP11 ZNF558 MOB4 WDR12 LMBR1L MRFAP1 HAX1 HYPK DDX41 USP4 NDUFA5 COX6A1 MRPL3 CREB3 ILF2 C2orf42 PRCP HEATR5B GTF3C6 SEC61B CSTPP1 TSEN34 PHF13 TMEM134 SNRPC PSMA1 RPF2 LUC7L3 POLR1H EID2 UBA3 DHX29 BRD3 PIAS1 DMTF1 SF3B2 LTA4H R3HDM1 CDK5RAP1 MTRES1 SMARCB1 CTNNBL1 COG5 SAP130 EIF3I TBC1D14 KIAA0753 RPL8 TOPBP1 UTP18 MRPL15 SFT2D1 POLR3E ZNF263 PHKB SEC13 EI24 TYW1 ANKHD1 NUBP1 C1D DCTPP1 MTIF2 GABARAPL2 HMCES BUD23 PCBP2 RPL27 CS ANKRD13A RNF7 F8A1 COA4 UQCRQ FARS2 UBE2E3 ATF4 EIF4B XKR8 TBPL1 ACTG1 TOMM34 MAP3K7 FOXJ2 NDUFA3 SUPV3L1 FSAF1 TMEM258 SSR2 KIAA1191 SCNM1 QRICH1 NDUFB10 GRHPR CKLF ZNHIT1 CYTH2 MCMBP SRP14 RETREG2 ARPC2 SPG21 FAU PHB2 TGOLN2 MRPS24 CNIH1 CHTF8 COX4I1 HMGCL ATP6V1G1 ZMPSTE24 EIF2AK1 EEF1D ZFYVE16 NDUFAB1 ATIC MALSU1 GUK1 MDH2 MBTPS1 MKNK2 ATP5F1C MRPL48 CETN2 CHMP4A PPT1 PREB RPS27A MED17 SARNP BTBD6 SCFD1 FAM50A DDX50 BOLA2 SLC35B1 PSMB1 TMEM14C MMS19 GOLGB1 COX20 RAB21 IARS1 BTF3L4 NGLY1 TCEAL4 ABCF1 CMPK1 FHIP1B NFU1 CZIB GPN3 C2CD2 CD81 PPP1R35 NAT10 SDAD1 ADNP MRPL17 TUBB RPRD1B RPL9 CIAO2A RPS13 VRK2 CBLB SKIC2 NDUFB1 ZNF143 ACBD6 ACADM UBAP2 LYSMD3 RIOX1 TIMM8B COX8A TRIM44 NDUFAF5 AKR1A1 VPS16 SNRNP27 MED11 RPL13 HMGXB4 WDR73 HNRNPA2B1 EEF1B2 SNUPN RPP30 RNF20 BCAP31 INTS4 UBL5 EBPL CLOCK NIT1 SRSF11 UTP3 UBA5 PSMB3 KGD4 ATP5MF CWC15 FASTKD5 CHMP1A DYNLT1 DNAJC2 CUEDC2 NOP58 PSMC1 SH3GLB1 WSB2 FAM53B RSL24D1 RPN2 SUPT7L MICOS10 ASH2L SUMF1 KDM3A VPS25 LSM14A SLU7 RAP1GDS1 GOLM2 NUDC ATF7IP TENT4A STXBP3 ELP4 TRIM24 LAPTM4A FNTA GOLGA5 TUFM RACK1 MORF4L1 ANAPC10 PUS3 NDUFA8 POGZ NDUFC1 PTPN9 IMMT CGRRF1 HMBS FIBP GBF1 SLK RPS16 METTL3 ZMAT2 NOC3L RPS18 NECAP1 NCSTN UFSP2 KLHDC2 BMI1 YTHDF1 ATP5MC2 NFKB1 SOD1 ATP1B3 PLRG1 TYW3 PSMA5 NUDCD3 FNBP1L FBH1 RMND5B ZNF207 PDIA3 MRPL10 RPL6 BTG1 SLC38A2 GAR1 PABPC1 RAB1A TTC19 FBXO30 CCNH POLR2G PDCD10 RBM28 EIF3L SNRNP70 RPL17 LCMT1 MAGEF1 PTP4A2 TBK1 PSMA3 DPF2 DRAM2 EIF2A PLD2 DR1 CSK CNOT2 HK1 STAM ZZZ3 UBR2 SERINC3 RNF139 GNPDA1 C2CD5 TLK2 BANP BAZ1B RPS20 CNOT11 TSG101 KDM2B GLT8D1 COX16 STK24 MARCHF7 TMEM126A UFD1 KHDC4 XPOT SRSF4 NOSIP TMEM263 PFDN5 SEC22B SUCLA2 SRBD1 UBE2Z TMEM39A RBM5 MTPAP TCF12 UTP6 VPS28 PSMD10 BUD31 CHTOP DNAJC24 MPLKIP ZNF33A SDHA SMARCA5 SRP72 YY1 MRPL23 SNRPG GDI1 NDEL1 PRPSAP2 ATP5PF COXFA4 SUSD6 DIABLO FAM8A1 SNX6 IRF3 GRSF1 USP3 EIF2B2 TERF2IP TRAPPC3 SRP19 OXA1L UBAP2L TOMM20 TFG CFAP20 LETMD1 CCT3 PUF60 GPBP1L1 ARFGAP2 OSBPL9 SHQ1 RGL2 HARS1 VPS11 LRPAP1 TMEM14B MMGT1 ADO COA3 COPB1 UBR4 PPP2R5E RNASEH1 PHF10 STRADB UBE2A MGRN1 KANSL1 UROD CDC123 HSPE1 LRP10 PSMG2 MMUT SLC71A1 DROSHA COX6C LSM10 NUP205 ATP6AP2 MTREX INTS12 GPAA1 ASH1L CRTC3 PSMC5 MRFAP1L1 UBE4A SDHB NDUFA6 PPP1CB PNN DCK KYAT3 SPATS2L RPL21 HYAL2 LRRC59 ERMARD RBBP7 SKP1 DYNLT3 C1orf122 MRPS14 DCTN4 SPCS2 DPAGT1 EIF3H TM2D3 TAF10 CHAMP1 CAND1 XPO6 RPRD2 KCMF1 KXD1 DDX5 TRIP12 PEX11B NIF3L1 POP5 CLSTN1 MRPS6 SLC35D4 MICOS13 ARL8B RPS15 SSR4 PARL ANKRD46 ABI1 CSNK2B TIMM23 POT1 POLR1D HIF1A PARN TBP MRPL47 PPP6R1 CAP1 HDGF NRM LSM1 CALCOCO1 ETF1 ATXN10 RPL3 RFC1 TRIAP1 MTA3 HMGN2 YWHAQ PARP4 RAF1 INTS3 MRPL49 PCMT1 EIF3A FANCL NDUFV2 PPP4R1 HNRNPR PTS MYDGF YIPF6 RNH1 TRMT112 MTX2 FERRY3 TMSB10 TTLL5 RSPRY1 RNF103 SURF4 GNPTG PDCL3 MTHFD1 ZNHIT6 EMC4 SERPINB6 SRSF7 ATG14 VPS8 LDHA FBXL12 NUP85 PUM3 RDH14 RMC1 RPA2 EEF1E1 RNF4 RPL18A DNAJC7 CCDC127 TPRG1L SUMO3 SNX9 ATP6V1D RPS17 AARS1 RXYLT1 TOR1A RANBP9 TRPT1 SART1 BIN3 CHRAC1 AP3S1 TVP23B RNF111 CLIC1 NAXE HERPUD1 PSMB4 PFDN2 ATP5MC1 UBR5 RNF44 FUCA2 SNAP47 MRPS7 NDUFB9 RALY SSBP1 SERF2 HAT1 ILK NELFB RPL26 ARPC3 YIF1A NUP35 MRPL39 PEX3 CLK2 RAB18 ZNHIT3 MAP1LC3B WIPF2 AP2M1 SDCBP YTHDF2 TMED10 NOL11 PIGP PI4K2B MRPL27 PCBP1 RPLP0 EFTUD2 IPO13 SNRK PSME2 DAP3 CLTC TMEM128 RPL30 MAK16 JARID2 SLC30A9 FAM13B HPF1 SERBP1 PRICKLE4 TSR2 PIH1D1 SMARCE1 IAH1 MRPS17 TRAP1 POLR2H CIAO2B RRP36 SPTAN1 PSME1 RTRAF COX17 ARPC5L RABGAP1 ADPRS NCOR1 CCDC12 PELO MCUR1 KTN1 THUMPD2 MTCH2 UPF2 CCDC43 CCDC50 RTCB RNF115 PMS1 CHCHD2 KRT10 DUS1L LMBRD1 CAST HSD17B4 PSMB2 MRPS21 ABITRAM CNPY2 CLP1 ANKRD49 VPS72 NSMCE1 INTS9 FBXO21 FAM114A2 RHBDD1 SNF8 SMYD2 FAM32A RIOK2 MPHOSPH10 SERINC1 RPL36AL PPP6C EXT2 ZNF410 YJU2B JTB ACTR3 CHID1 POP7 COPZ1 RYBP BRI3 MRPL40 STARD7 EIF2B5 TALDO1 TAF1D RPL14 COPRS ZMIZ1 ENY2 NDUFS6 PSMD12 SARAF ZFAND5 TMEM208 EIF1B PIGG RNF34 EIF4A1 NDUFB6 TCF25 ANKRD17 SMARCAD1 PRPF3 ASNSD1 KIF3B STARD3NL ANP32B ZFC3H1 CAPN2 WBP2 ALKBH6 HAUS3 CRBN SUN1 KMT2E C18orf21 GPN1 CBX1 FBXO25 C12orf57 MICU1 CENATAC CERS5 DENND10 FTSJ3 TMEM50B EMC6 MCTS1 RAE1 GHITM SRP9 MITD1 UBE2R2 NXF1 EIF2B4 ZC3H15 ZBTB11 MRPL33 MKNK1 RAB32 ARL5A HSP90AA1 TMX2 CPSF3 SNX3 UPF3A RPL37 TOP2B PCF11 NUP107 POLR2F DVL1 COQ10B PIGT STUB1 C1orf52 NDUFA12 PSMD14 PJA1 ARL6IP1 PAPSS1 PNPLA8 MRPL52 SACM1L ARL2BP THOC1 RAN SNX14 PPP3CB DNAJC1 TERF1 RPL36A MPST NELFE SPPL2A TBL2 CLK3 RPL41 RBM4 SPAG7 PSMA2 DHX30 SLC25A3 TMX3 MRPL18 PABPC3 TMEM60 PPA1 NGDN MFAP1 SMPD4 NUDCD2 RAMAC GOLPH3 BRD4 XKR5 EIF3D MTR ADD1 UQCRC2 OCIAD1 ABHD4 TSLIG1 ZC3HC1 FBXW5 RBPJ KATNA1 NDUFS4 PPP1CC TCTN3 ADSL FBXW4 C1GALT1C1 PMPCB LRRC37B KHDRBS1 MFSD1 SEC61G TRA2A CD63 NUCLEOLIN NECAP2 MRPS31 IMP4 ATP6V1F RMDN3 HNRNPA0 YWHAB ERCC5 PGRMC2 STAU1 C14orf119 IQCB1 NECTIN2 GORASP2 SNAPIN MANBAL SUCO PSMD1 TMA7 RPL23A S100PBP TRAPPC2L TRAPPC8 LASP1 EIF2AK3 RPS11 APTX ABL1 NUP214 CCT4 TTC27 ITGAE COX5A KANSL2 DNAJB11 BECN1 RAB9A SEC24B RBM23 DHX15 SMURF2 TXNDC11 SEPHS2 PSMB5 SNX2 PUM1 VBP1 VCP PRDM4 BAZ2B VEZT SLTM EIF6 PIGF PRKRA RASA1 GAK FEZ2 CHCHD4 COX7A2 ITGAV RCC2 NIPA2 RPS8 ZFYVE26 RPL38 POLR2I NUDT5 TMEM9 PLEKHJ1 ANKRD27 ABCE1 RPS21 HS1BP3 RPL23 NARS1 VAMP7 NDUFV1 RPS3A CHMP7 FN3KRP C6orf120 PITPNB MIS12 MRPL46 SCAMP2 NELFA ACTR1B NDUFA13 VPS4A VMP1 YES1 PCMTD1 BUD13 SRSF9 SLC61A1 BTBD10 H3-3A NUP54 PRDX4 NDUFB2 OARD1 NOL7 FMR1 DUSP12 MRM2 HNRNPM BIRC6 ARMCX3 AP4B1 GLG1 EIF3G AGL TXNDC17 PIK3R4 PSMD11 TOR1B FDPS MTCH1 BIRC2 TOMM40 EIF2AK4 SLC35A1 TMEM50A HDHD2 RBM12 TAF7 FBXO7 PMF1 ECHS1 REEP5 THAP7 RAB22A SMG8 MBD4 TRIM32 MED19 NCOA6 VPS45 RPL10A COX7A2L HSD17B10 CUL1 PPP1R11 SEC11A SMIM19 MAPK3 TRIR DCP1B AMY2B ACAA1 DNTTIP2 SNRPA RTCA MYD88 TMBIM4 TXN ETFA RPS24 LGTN DYNLL1 PFKL RPL15 ANKMY2 YWHAG KIDINS220 GNL2 RPL31 CCDC86 GUSB ZNF706 UBE2D3 MRPS22 PTGES3 MDH1 B4GALT3 SLC66A2 IFT46 AP5M1 SMNDC1 MRPL14 AEBP2 RRAGA RPL35 EIF4A2 PITRM1 MTRF1L NPTN LSM3 STAMBP GTF3C3 PPP1R15B STX4 MKRN1 SELENOS NDUFS2 RTL6 VPS26A ERP29 HSPA8 GPX4 ZCRB1 MAT2B POLE3 MRPS35 TUT4 SF3B4 VTA1 ARF4 CTBP2 XPC TMEM59 KRTCAP2 PSMD7 TMEM109 PPP2R3C ATRAID ATP6V1E1 VTI1B C5orf15 PNPT1 LEMD3 LZTR1 ZNF32 PSMC2 DCAF12 NKIRAS2 TCEA1 LMAN2L BCS1L DNAJC9 NPEPPS SS18L2 RPF1 DYNC1LI2 UBR7 TSC1 NDUFB11 NRDC RSAD1 ATP5F1E ATP6V1B2 TM2D1 YPEL5 IL10RB VDAC2 NDUFAF2 EEF2 STOML2 MTPN CHMP2A ROMO1 IK ZNF766 BABAM1 CCT6A THUMPD1 ZNF627 SRP54 TMEM69 CYRIB PFDN6 SIRT2 NPLOC4 TAF6 RMDN1 ZCCHC3 ABCB10 PRPF18 GTF2E2 MORF4L2 CCNDBP1 PABPN1 KDM1A GSTO1 ANXA5 VEZF1 DYNC1I2 NTAN1 AHSA1 ATG4A MEA1 ANKS1A GALNT11 RPS7 TM9SF2 RPL13A BCL10 DDRGK1 IARS2 TRIM28 ANAPC4 XPO1 MFF DENND5A ERGIC2 CTR9 TRAPPC6B HEBP2 SS18L1 TMEM41B KIFBP MEPCE RBM7 ZCCHC8 RINT1 PHIP OFD1 HGH1 WDR26 RPL26L1 YY1AP1 HMGN3 RPS5 SKA2 PPP4R3B TNPO1 FIS1 GLRX5 TXN2 DDX59 RPP25L TBCA RBMX NOP10 MANF PRDX3 ZNF384 NGRN ZSCAN29 HIVEP1 METAP1 TRIM39 MOAP1 CAMLG NKRF UFC1 SFPQ

Column: 1471-2105-10-42-S1.xls-Sheet1-bwh
Caption: different lists of candidate control genes: one specific to breast cancer [see Additional file **1**]  Additional file 1Top 2000 breast cancer candidate control genes. Excel file containing top 2000 genes as resulted from combining the ten breast cancer data sets  Click here for file
Genes (1922): GNL3 TRIM28 GNAI2 LSM7 POFUT1 MALSU1 RALY TRIR UBL4A ATRAID GTF2E2 SLC39A1 PPP1R12C SMARCAD1 RIC8A DUSP18 MSL2 ALKBH4 CYRIB HEATR5B SS18L2 IARS2 ELOB U2AF1 ACBD6 KIF3B TM2D3 ETHE1 ARPC2 BUD31 IK TBC1D9B TMIGD2 RPL19 MPHOSPH10 TOMM20 KTN1 MAPK6 RPL6 BNIP2 ATP5PO DHX32 RTRAF HDGF CHTF8 BCAP31 ZSCAN29 SP3 NT5C2 PITHD1 TXNDC15 MEA1 RPS4X GORASP2 LIMS1 EEF1G COQ9 PRCP EPC2 SMIM29 SSC4D ARV1 SP4 SEC24C NDUFB6 GDPD2 RAB21 ERH ATP5MC2 ANAPC13 MICU2 KIFAP3 EEF2 NOSIP SLC12A7 MRPL17 DDX21 ZFAND2B RPS6KC1 FRA10AC1 MRPS26 PPP6R1 NSUN2 NT5C3B EIF2B1 HAUS4 ZNF75A BTF3 NAXE DNAJC24 GHITM FBXO34 TCF20 RPS12 PRXL2A CDC16 PDCD7 TMUB1 CIAO1 CLIC1 BCL7B RFX1 SETD7 EEF1E1 TRMT112 ZNHIT1 RPS29 PSMD11 SPG21 ILKAP TSPYL1 CCDC127 MGME1 RALGAPB TRIP4 GSKIP ZRANB2 CEP170B SLC25A25 INTS12 UQCRC1 PPP2CB AHSA1 PDZD11 SH2D4A TOM1L2 RFC1 PPIH EIF1B FABP2 SMAD1 TMUB2 LDHA RPL27 SNX33 RNF115 CLPTM1L SRSF3 PTOV1 SRSF9 UBE4A PDCD6 CRLF3 HDAC1 CTBP2 SRSF11 KXD1 MRPL18 EIF4H ARCN1 VPS4A RPL10 ZC3H18 CTSA BCL7C HLTF NDUFB3 ZNF384 CNOT2 HRAS SUMO4 STX12 WDR81 MINPP1 CNIH1 HEXB FUNDC2 ELP1 TALDO1 UNC50 RPL36A MYL6B FKBP2 GTPBP6 EIF3F MED11 TERF2 TUBB4B TRA2A ATP5MG POLR2B PCID2 RPRD1B ARFGAP2 APMAP GOLPH3 C11orf24 TXNDC11 NPM2 ANAPC4 ZNF428 KIFBP OAZ1 ARL6IP6 PHF6 CDK4 CYFIP1 NOTUM PAN3 PFDN1 PIM3 PMPCA RPS20 NUP54 TXLNA COMMD6 NDUFA2 STARD7 SRP9 COQ5 RPL7A CYB561A3 CDR2 CSNK1G2 SLC39A10 MCRS1 SNX17 TNPO1 MGAT1 MMADHC USP33 PSMF1 ADNP PSMB1 ATP6V1D SEC61G TOPORS HCFC1R1 COX4I1 TMEM256 RPL23A COA4 SUPT20H RPL23 PLRG1 ZNF44 HAX1 ERAL1 BABAM2 CEBPZ NOP10 PMPCB ANAPC1 GPBP1L1 NINJ1 PRPF6 ATP5PD ARF5 ACTR10 DNTTIP2 IQCC MRPL39 TTC17 ATP5MF LCLAT1 LHFPL2 EIF3H ZNF410 SRPRB NDUFA12 RBM4 HADHA CHMP2A SRSF2 FUT7 RNPS1 STX18 ZC3H10 BTBD1 ATP5F1B AURKAIP1 ZC3H15 TMED4 RGS19 ARL5A RAB2B PSMD7 COX8A ZNF562 SEC23IP TMEM59 RPN2 EPN1 NUCLEOLIN FBXO21 RXYLT1 RPAIN HARS1 ORC2 RBM8A THAP11 RAP1B YIPF1 ADCK1 RRS1 BLOC1S4 MARCKSL1 HEXA HABP4 TFAP4 SLC35A1 NPLOC4 COMMD3 MRPL22 UFD1 GTF3C6 MTCH1 ZNF665 CIAO2B NDUFAB1 STARD3NL TMEM138 NUB1 PNMA1 SLC30A9 GSTO1 PABPC1 BRD2 SND1 GTF2A2 NMRAL1 MOB1B RANBP2 NCSTN MRPS18C CMTR1 TAF6 RPS19BP1 TRAPPC3 OS9 ZNF212 MICOS13 MANBAL FKBP3 FBXL12 PTPA CYTH2 EIF2B2 CASP7 HSPE1 NCOA6 FAHD1 DCTPP1 WDR41 SERP1 PRAF2 MTERF4 CETN3 BBC3 WDR83OS NDUFV2 CMTM6 SEC31A M6PR MRPL28 DYNLL1 ATP6V1G1 LARP7 ATP5PF GPN1 RCN1 RMDN3 DNAJC9 PHF5A EMC7 BCKDHA GOLGA3 HERPUD1 CD81 COX5B PTEN HARS2 ZNF511 PIH1D1 TUFM HSPBP1 SRP19 RPL37A TMSB4Y RNF11 HGS EIF4B XKR5 CAP1 ANP32A MTA3 POLD2 GGNBP2 MRPL47 NOA1 PPP1CC LAS1L GPN3 SCAMP2 ATP5PB METTL25B PSMD4 CCM2 LRPAP1 NOPCHAP1 XKR8 EDRF1 FAU SLC37A2 ERLEC1 RPL14 ZNF443 PABPN1 RWDD1 RBPJ ERGIC3 ATP5F1C BLOC1S2 NUCKS1 STRAP KCTD10 PPCS PARP2 ABCF1 RDH11 NIF3L1 EIF4A2 LRPPRC ZNF793 TEAD3 UBQLN2 GRN C1orf52 C5orf15 CUTA CTDNEP1 THAP7 GHRL NDUFA11 SEC11A APEX1 TMCO1 ATP6V0E1 MICU1 XRCC6 TSG101 SUN1 SLC35H1 NUP153 PMS1 NUDT16L1 ABCF3 WSB2 ZNF580 CERT1 ARHGAP17 NIT2 TMEM208 FSAF1 PSMA6 RPS10 NELFB RSRP1 UBE2Q2 TSR2 DARS1 METAP1 EFTUD2 CTDSP2 CDC23 ERP44 NDUFB1 SNRPD3 TRAPPC2L LTA4H TRAPPC1 FAM162A KYAT3 TMX2 FAM50A SNRNP27 DPH2 EIF1 GPS1 NIPSNAP2 SLC35A4 TRUB2 SF3B3 SLC20A1 ANKRD27 CAPZA1 USF2 GALNT1 B4GALT3 RAMAC MRPS9 RPL37 SLC25A24 CNOT6 RHO NUDT3 SHQ1 SLC15A4 SIRT2 SACM1L RP9 RPL18 SLC35B3 HNRNPH3 ASCC2 DCAF6 IBTK MAP3K10 CCDC92 HNRNPA1 POLG RPL21 NDUFAF2 NAGA MRPL37 PSMA1 CLASRP CD2BP2 KRAS PSMD2 NCOA4 NOP58 SNRPC SLC49A4 ZNF302 ANKRD10 HSP90B1 SERF2 SRP14 CEBPE ZNF32 ASNSD1 SEMA4C MORF4L2 CUL1 RPUSD4 HSD17B12 POP4 NOL11 SYF2 ILK ATP5F1A UBR2 RPS3A SRSF4 COX7B TPD52L2 SSB FBH1 KANSL1 CUEDC2 POLR2F TSTD2 FNBP1L KAT8 TIMM8B OSBPL9 MRPS24 NDUFS6 GOLM2 MXD3 SMIM12 CLPP ZNF189 PPP1R8 RBM10 TMEM184C IVNS1ABP SLC8A3 ANKRD54 DDX56 TXNDC12 PPP3CB TIMMDC1 S1PR4 UBL5 AAMP SEPTIN5 HYAL2 SDF4 SKP1 SRP68 OSTC RPA2 PSMC4 ATOSB RFX7 THOC2 H3-3A UBE3A TPI1 MRPL36 TXN DIABLO AAAS FIBP MICOS10 SNRK PABPC3 GRWD1 MRPL16 RNF5 EIF4A3 DECR2 NFU1 PTMA DVL1 TCERG1 USP8 VPS29 ARL6IP4 TMEM167B MAF1 MFAP1 DDX20 SLC22A7 NDUFA5 BRK1 COQ8B SNAP47 BCAS2 RAB10 EIF3M CHD8 MRPL35 PCGF1 VCP EIF3L RPS21 BRD9 LSM3 MTHFD1 MIS12 UBE2F DYNLT1 DAZAP1 GTF2H5 PUM1 COL26A1 GTF3C3 BSDC1 CCT3 UBLCP1 VGLL4 FDPS HSCB NUP35 PPIA VPS4B FNBP4 NELFE COQ10B IFT43 EMC2 RCC2 ANKHD1 VMA22 ATP6V1B2 IFT20 RPS27A LYPLAL1 RRP1 ATP5MJ B4GALT7 RPL24 KCTD17 IFNGR2 NRDC HBP1 KIAA0930 TMEM161A ITGAE EVX1 ZNF768 GSK3A HNRNPA3 ISCU BTF3L4 METTL3 ADNP2 KEAP1 SECISBP2 FAM32A SH3BGRL3 POP5 GAR1 TMEM258 PRPF38B DDX24 RFFL ZNF195 IARS1 PLCD1 PLEKHN1 MITD1 GNPAT POLR2H RPL26 CNOT11 AP2M1 EIF6 SNRPB2 AIMP1 GPHRA PCSK7 ATP5ME RNF20 TFG MRPS18B YWHAG VARS2 NIFK CAND1 TMEM106C COPZ1 RPS8 SEC24B TMEM150A ARMC10 AP1B1 TRAFD1 BIRC2 WDR12 INTS11 YTHDF1 RBBP7 TJAP1 TAF10 RPL36AL CREG1 CTNNBL1 WDR75 PPP6R3 KMT5C EDF1 EMC6 BCKDK ARRB2 MPRIP XPO6 ITFG1 PHF13 SEC13 TCF25 TMA7 SERINC3 GABARAPL2 PLEKHJ1 DNAJC2 RPP25L UBE2NL DCTN2 NAA25 BLOC1S1 DNAJA3 IDH3B MTHFS CYP2A13 PRDX6 RETREG2 NSF MT3 CEP104 NACA TRA2B YARS2 C9orf78 TBK1 CHCHD3 NPPA ZNF207 DNAJA2 CAPZB ZNF683 SUCLG1 TSEN34 ZBTB5 HIF1A FXR1 SHOC2 PAIP1 TRIM26 THOC1 AUP1 NOL8 SNRPD2 RPL29 CNPY2 MEPCE PPP1CA ASB8 FUCA2 PPME1 RPL41 GCC2 SMAP1 DYNLRB1 CD63 USP39 UBR7 RBX1 VAMP8 ABHD16A DDX5 GOLGA5 TRPC4AP IFNAR2 TAF15 PABPC4 YPEL5 NIPA2 SELENOW ZNF579 TAOK3 HDAC6 MTX2 LCMT1 ZNF76 INIP PELP1 PFDN2 VPS54 CCT8 TMEM41B TRIAP1 ZNHIT6 SARNP DNAJB11 FANCL EIF2A TYW2 IER3IP1 PTGES3 MARK3 MRPL52 EIF3A LAMTOR1 TMEM63B UBA5 PLEKHB2 DYNC1LI2 BOLA3 ZNF451 CIAO3 TVP23B PSMB7 TRIM39 ADPRS PPP4C ATMIN UBE2I RPA3 STX4 RPL34 MORC3 VPS28 NIBAN2 CBLB HDAC3 UQCRFS1 UQCR11 CCT7 CIAO2A VPS45 ENY2 FARSB MRPL24 BACC1 ZC3H7A POLR2G BMI1 CALM2 RPF1 KIAA1143 MYO9A SGPL1 GLB1 HMGCL MTMR14 CNPPD1 RPS28 SCNM1 MAN1B1 RNF13 UXT MPST RNF2 ANKRD17 RBM39 USP16 CDC26 GIT1 PSMD5 GPBP1 TRAPPC6A MRPL10 VPS26A KDM2B ECD UVRAG METTL16 RPL26L1 POLR1H CRTC3 RPL27A IER5 BTBD10 TRAPPC4 DCTN6 MRPS33 LRRC47 FAM3C HNRNPUL1 SLIRP RNF7 URM1 MOB4 ADRA2C TRAPPC2 PPIP5K2 SFTPC SMARCB1 CCDC50 SNF8 UBA1 PSMA2 OXA1L NSMCE1 TTLL1 YWHAB PRDX1 SCAF8 IAH1 MAGEF1 MTX1 BAZ1B MED29 CHRNB2 ZZZ3 STAM PRR13 EIF3I MRPS35 CDK5RAP1 UTP14A TDP2 PSMC1 NPC2 UBE2D3 SNRPE UBE2K TMEM126A RPLP1 RSL24D1 HSP90AA1 PFKL HAT1 TMEM18 FEZ2 CARD19 H4C3 GNL1 SDHA ACTR1B SNAPC5 UQCRQ RBMX WDR77 SUCO PEF1 TOR1B PNRC2 DPM1 TPRG1L PSMD9 IRAK4 YY1AP1 IMMT STX10 MRM2 EDEM2 NIT1 UBE2B TOMM34 VRTN PRDX3 PCCB RTF2 SNRNP200 SSNA1 HNRNPR SAMM50 BIRC6 PCBP1 RPS11 PPP6C CNBP MRPL40 ATF4 ELF2 COX14 NME4 SPINT2 TOPBP1 GORASP1 ATP6V1E1 RHOT1 NKRF IRF2BP1 YWHAQ SUPT5H PREB RABAC1 VDAC2 TRAPPC8 MLF2 CCDC51 POLD3 DRAP1 ENTR1 PALB2 PPP4R3A RNH1 MAT2B NDUFV1 RIOX1 PSMB5 RPS16 ZNF205 SLC71A1 MMS19 RPL13 RAF1 RDH14 PDE6D PADI1 GUK1 NSRP1 GSPT1 BUD23 NOX5 HSBP1 NDUFS2 FOXJ2 MKRN1 HK1 NUP88 TXNL4A CWC15 COX7A2 NSA2 EHD4 COPS2 SESTD1 TOMM7 DDX27 ZNF140 NFE2L1 PRICKLE4 NPTX1 MAP4K3 LSM6 PPIL4 CES2 TRADD TAF9 SUPV3L1 TBC1D15 GNG5 DOLPP1 VKORC1 PHB2 PUF60 PPT1 CAPN10 COPB2 RPL10A MUS81 ZMPSTE24 PTTG1IP UPK3B TINF2 NXF1 THUMPD1 TXNDC5 YIPF6 SPRYD3 NOC3L EIF2B3 TIMM17B ETFRF1 DDX47 NGRN NDUFC1 COX6B1 NHP2 ZNF664 ABITRAM RNF111 ZNF143 SMNDC1 HMBS WDR47 TSNAX DECR1 CSK PITPNB GABARAP OSER1 DDX1 PELO SOD1 DBNL BCL10 NCKAP1 ATP5F1E RTF1 NAA38 GIPC1 HPS6 TMEM50A ZNF33A C19orf53 EIF3B COX7A2L ANGEL1 EIF2AK2 SRP54 EIF4A1 TRIM37 C14orf119 CSNK1E ZNF85 ACAD9 SH2B2 RPS17 TBC1D14 RBM22 CLTC SUZ12 SPCS1 GRSF1 RFK VPS41 DENND5A KDM1A LTV1 PARN LIN37 CCT4 VPS25 RABEPK IDH3G DPF2 KIDINS220 PDLIM2 TSLIG1 ZSWIM1 MANF USP4 DND1 IPO13 GLT8D1 PSMC6 CZIB ANXA5 PYM1 PRPF19 SLC25A44 CRBN ACIN1 EXOSC1 TOMM40 MFSD1 ZNFX1 ATP6V1F COX18 CERS5 TXNDC9 SLC37A3 C11orf58 INTS5 RPL30 CBX1 TMEM184B ADIPOR1 FXR2 EID2 TBCA NUDC ATF6 CASZ1 DHX29 MRFAP1L1 DHDDS CTCF PMS2 TNPO3 YEATS2 NDUFA1 PHC2 EBPL ZCCHC8 MLST8 RILP GPS2 MRPS16 ARPC3 LAMTOR5 DDX23 ZNF84 NGLY1 GLOD4 JSRP1 C1orf54 MRPL49 NDUFA3 ERCC3 OXSR1 EIF3D AFTPH GOLGA4 PPP1R15B ADRM1 SLC25A39 NFAM1 MTRF1L RPLP2 DHX16 RANBP1 TXNDC17 ZDHHC16 RPL13A IER5L FN3KRP MRPL33 KARS1 ATP5MK XPO1 CNDP2 SLC35A5 NPTN NDUFS3 PIK3C3 DEXI MOAP1 KRTCAP2 COPS3 RTN4 BBLN SCAMP3 ELAVL3 TRIT1 MRPL55 RPS26 ERP29 HMGN2 SELENOK NDUFB4 XRCC5 USP9X DERL2 RRAGC SGTA ARL3 CTSL HADHB ZNF444 RPS14 MRPL41 BTBD6 TSC1 RAB11A PPP2R5E ITPA UBAP1 TPRKB UBE2E1 HSD17B10 NDUFB8 ARHGEF25 SLC39A3 SURF6 DDOST CCAR1 GRIN1 RAB8A PSMB6 RPS2 DDB1 CHCHD1 SNU13 PRKRA SF3B1 LEMD3 SCAF11 DMTF1 RPL35A AHCYL1 UNC45A TRIM44 ATG101 PHLDB1 CMC2 VAT1 SNRPG ALDH9A1 COMMD7 HAGH NUP107 EEF1D PPP2R2A SF3A3 SNAPIN PARP16 DPAGT1 KAT2A GOT2 EIF4EBP2 PTCRA RPS5 PRDX5 HMG20A FBL SCML2 PSMD14 TCF12 EIF5B PHKB TRAF7 HERPUD2 CTR9 DAP3 EMC4 UPF3A SNX9 KPNB1 MYDGF C6orf47 COPS4 OAZ2 PIAS1 KGD4 DUSP12 RPLP0 COG2 RARS1 HNRNPK COX6A1 ZDHHC7 PFN1 BUB3 SELENOS MYD88 PMVK KDM3A MAP2K3 VPS52 CCDC107 PPIB GTPBP10 JTB MAPK3 TPT1 SLC25A36 RNF34 C11orf68 MTIF3 ZRSR2 PIGS ZCCHC17 SRRM1 NAP1L1 THUMPD2 RPL7 CLK3 MTMR6 VRK2 WDR45B ZBTB11 BAG6 EIF3C BLOC1S6 SNUPN SCFD1 ECHS1 MTPN TMEM134 PTPN6 RPL11 TLE6 MRPS6 AAR2 RACK1 WRNIP1 MTR ZCCHC9 COPB1 NDUFB11 MRPL51 ANXA2 NCAPH2 SLC25A3 PSMD1 NUDT9 SLC35D4 GPX4 CARMIL3 TLNRD1 PHIP IMP4 NXT1 DYNC1I2 SPSB3 CTU1 PNN BANP PEPD CYTH1 TIMM9 TSLIG3A HINT1 SARAF IFI27L1 DHX33 MPPE1 IFRD2 PPP2R1A SHISA5 PMF1 WHR1 CRY1 SPAG7 SEC61B PYCR2 AGPAT1 SLC25A17 HMGN1 LSM14A CLK2 DYNLT3 KDSR RABGAP1 SLC61A1 PKM THOC7 LZTR1 RPS24 RSPRY1 DUS2 GUCD1 METTL5 R3HDM1 MED17 DLST AP3S1 RPS13 NUBP2 IRF3 COXFA4 IMP3 XPR1 SRSF7 RPL38 NDUFB10 TRIP12 BZW2 TTC19 PTPN18 PRPSAP2 PSMA4 KHDRBS1 ELOF1 OARD1 YY1 SSU72 ZFP64 MRPL20 HNRNPA2B1 KIF1C SSR2 ARL2BP PDRG1 TASOR CCDC90B UBA3 MDH1 ZNF217 WDR73 RPS18 NAE1 MTREX PUM2 DPP8 RCE1 RPL8 ARHGEF18 NDUFA13 EIF3E PIK3R4 NDUFV3 CFAP298 TMEM147 RPS7 C1D SNW1 ARMC7 EIF2AK1 GLO1 CDC37 CDIPT FOXP2 ROMO1 CD151 UBC SH3GL1 TBP CHID1 MYO1C INO80 STUB1 EIF2B5 HTRA2 SMPD4 TSR3 ANXA7 PARG WDR31 ZNF106 BTAF1 PPP1R7 RPS27 HNRNPM DDX31 HMGXB4 ATP6V0B EXOC1 AOAH UBTD1 TRPT1 IQCB1 ESF1 HDLBP ATAD1 DLL4 RNF220 HMGN3 TANGO2 RTL6 TRMT10C CNEP1R1 EIF4E2 SLC4A1AP DCAF12 MIF GLRX3 ESYT1 TUBA1B UTP11 WDR13 PPIG PLSCR3 PEX14 PMM2 RRAGA TENT4A ZNF766 PARL ABHD17A NARS1 SNRPB COPRS HSF4 UBAC2 PPP4R1 LYL1 PDHB SHLD2 ZDHHC6 BRMS1 PRORP PRPF38A MRFAP1 C1orf122 APBA3 LNX2 MMUT NDUFS5 NDUFB7 PPM1G VAC14 CPNE1 FTL ARAF GSS MRPS2 ARMC6 PSMD8 CRELD2 LAPTM4A ALG2 VTI1B ADSS2 UFC1 PWP1 PES1 LAMTOR3 CHCHD2 AIMP2 INTS3 UQCRH SLC3A2 YTHDC1 PSMD6 SLC25A6 CMPK1 RPL39 FOXO4 ZBED5 SIPA1L1 LYAR CLDN12 BMS1 UROS CRLS1 EXOC3L2 VIRMA KAT5 MYNN IRF2BP2 STXBP3 FBXO42 STAMBP RNF4 SFT2D3 SQSTM1 SCAP DENND6A PARK7 CAD TOR1A CFHR2 C1orf35 PODNL1 SEPHS2 NUP43 ATF7IP RPL12 TTLL5 ZNF830 HS1BP3 GNPTG IL37 TERF2IP TOP2B COMMD1 CCNI DDX50 LYPLA2 RAP1A KANSL2 GPKOW SFPQ MDH2 BRD7 RNF26 CS NAA10 CFAP20 MPLKIP CENPB RAB13 HNRNPA0 AASDHPPT PNPLA1 RPL31 TBC1D20 TLE5 SPECC1L RPS25 UBAC1 RAB33B CSNK2B ATIC TXN2 MRPS27 PAGR1 BECN1 AKT1 MAEA CHMP7 KCMF1 NEDD8 TMSB10 PRCC UTP3 POLR3E MZT2B ARL8A UBA52 GPX1 TMEM186 CLOCK ISCA2 SLK IL17C MSRB1 USP7 FAM177A1 TTC1 VASP WSB1 NOL10 BCS1L LSM8 NFXL1 PPA1 KIAA1191 ZMAT2 SSBP1 EWSR1 MLH1 EEF1B2 ERF CSDE1 HIGD2A CCDC12 FHL3 UHRF2 UBN1 RING1 CFDP1 TNFAIP1 CNTROB POLE3 SNRPF MAML1 TSC22D4 MRPL32 PANK2 TMEM60 MYL6 EXOSC9 KHDC4 RCOR2 NOL7 ATP1A1 MKNK1 JOSD1 EIF2AK3 PSMA5 PIGY PCBP2 TMBIM1 COPE RHOG CAMLG TADA3 RPS15A ZMYM4 HSD17B7 MRPL3 BOD1 GINM1 TMEM183A MTIF2 ZNF622 MRPS22 RPP30 CNP SGF29 NAGK KIAA2013 PSMC2 COMMD8 MTO1 NDUFA8 QRICH1 AMN AQP12A DENND10 ACD EXOSC8 ANP32B BANF1 ANAPC15 RWDD3 TMEM260 RPL35 UGP2 UPF2 NUBPL NSL1 BFAR AK3 PPP2CA RPN1 RBM23 VPS8 PEBP1 RPL4 SPIN1 COA3 SURF1 NUDCD3 GNPDA1 POLR2I AMPD2 P4HA1 STAU1 PSMG3 DRG1 ALKBH1 ANO6 RPS15 OCIAD2 PAQR7 ICMT UBXN2A VCF1 RPS6KA4 TRMT61A RNF149 RNF167 INTS14 NAP1L4 SF3B2 ZCRB1 MRPS11 SELENOF ZBTB7A CABP4 NELFCD FAM53C PDXP NDEL1 PTPN9 ACTG1 RAB5IF AP3B1 UBP1 PSMD13 HPS5 RPS9 PSMB2 DUSP11 ARMC5 PGRMC2 SMARCA5 TNIP1 ARL6IP1 MORF4L1 SNX15 GAL3ST4 NRBP1 SEPTIN7 NAT9 STK40 TDP1 PDCL3 CD2AP CPSF4 PAK4 NDUFS4 EXOSC7 LSG1 PYGO2 HECTD3 RPS27L FAM8A1 COX16 PTGES2 ADH4 CHMP1A SF3B6 DAD1 ZNHIT3 RTCB NOAZFP TASL YTHDF2 DPH7 OAF LMBRD1 UTP6 HNRNPAB TXNL1 SPN MRPL53 EXOSC10 PSMG2 RPL32 ECSIT RYBP AK8 TUBA1C RPL9 NGDN SMG5 SNRPA SLTM NDUFA10 TRAP1 SMARCAL1 FASTKD1 CIB1 MOSPD3 GLRX5 NDUFB5 SHKBP1 TTC4 ETF1 ADAR MAP7D1 MRPL23 FCF1 RPP21 NSUN5 NOC2L COX5A UROD TAF7
